Source: Rummagene, which extracts columns of genes from supplementary tables. Genes are given as human symbols even where the study used another organism, and not in the table's order.

Genes (55): ANXA11, APLNR, AQP7, ARAP3, BAD, BCKDHB, BCL9, BOD1L1, BRS3, BTF3L4, CACNA1D, CBS, CCDC62, CCR7, CD6, CDH26, CELF6, CHRNA2, CIMIP2C, COX6B1, DVL1, ERG28, EXOC4, FBXO41, FRMD5, GAPVD1, GLTP, GOLPH3L, GOSR2, GPC4, GTF3C5, GYG2, HBQ1, HMG20A, IMMP1L, IMP3, ITM2B, JMJD6, KCNH8, LACTB2, LIAS, LYAR, MRM3, NDUFAF2, NIPSNAP1, NLRP2, NSD1, OASL, PATZ1, PDE12, PGCKA1, SAYSD1, SNRNP48, TAF4B, TPGS2
Column: 41540_2019_90_MOESM4_ESM.xlsx-CRC_GeneSets-Unnamed_101
Caption: of the data, the clusters of co-expression (subsequently referred to as modules, Supplemental Table **2**)  Supplemental Table 2

Genes (52): AOC2, APOD, ARHGAP1, BANF1, BCL11A, BCS1L, BPGM, BTBD16, C2orf72, CAMK1D, CCAR1, CCDC71, CD1C, CD8A, CDKN2D, CFAP96, CIB2, CIMAP1B, CNTNAP3B, CRY2, ECE1, ERH, EZH2, FIGNL1, G2E3, GLE1, GOLGA3, GORAB, GPATCH8, GPKOW, GYG1, HAUS7, HDAC1, ICE2, INO80, INTS7, JPT1, KAT6A, KPNA3, LAPTM4B, MAD2L1, MSMO1, NCKIPSD, NDUFS4, NMI, NOL12, NSUN3, PDHB, SF3B5, SNRPC, TGIF1, TRAPPC8
Column: 41540_2019_90_MOESM4_ESM.xlsx-CRC_GeneSets-Unnamed_102
Caption: of the data, the clusters of co-expression (subsequently referred to as modules, Supplemental Table **2**)  Supplemental Table 2

Genes (56): AKAP19, AP2A2, AQP1, ARFIP2, ARHGAP23, ARMH1, BANP, BCL11B, BEND3, BPIFB1, BTF3L4, C5orf15, CCDC110, CCDC6, CD1D, CD8B, CEP164, CIB3, CNTROB, CSNK1G2, EFCAB14, ESYT1, FAM3C, FIS1, GALC, GNG10, GPATCH2, GPS1, GPS2, GRIPAP1, HAUS6, HCCS, HMG20B, IDH2, INTS14, IPO9, JUP, KATNAL2, LACC1, LETMD1, LPCAT2, MAEA, MTERF4, NDUFAF3, NHP2, NR2F6, NUB1, NUDCD2, PARP3, PES1, PIGX, SLC29A1, SSR1, THOC1, TPSB2, TSHZ1
Column: 41540_2019_90_MOESM4_ESM.xlsx-CRC_GeneSets-Unnamed_103
Caption: of the data, the clusters of co-expression (subsequently referred to as modules, Supplemental Table **2**)  Supplemental Table 2

Genes (53): APBB3, AR, ARHGAP17, ARHGAP24, BAX, BCORL1, BLOC1S1, BPTF, C2CD4A, C3orf52, C6orf132, CAMK2N1, CCDC154, CCDC18, CD14, CD1E, CELF3, CEP290, COL4A3, CTDSP1, DNAAF11, EFHD2, EXD2, FAM111B, FKBP9, GALNTL6, GPATCH4, GRB2, GSN, GYG2, HDAC8, HDHD3, HMGCL, IDH3A, IQGAP1, ISG20L2, KANSL1, KBTBD6, LAMP1, MAML3, MVD, NDUFB5, NOP16, NUDT12, NUP50, OAS1, PARP9, PHF5A, PIK3R4, SYNGR1, TIMM21, TTC39C, VLDLR
Column: 41540_2019_90_MOESM4_ESM.xlsx-CRC_GeneSets-Unnamed_104
Caption: of the data, the clusters of co-expression (subsequently referred to as modules, Supplemental Table **2**)  Supplemental Table 2

Genes (54): ARAP3, ARHGAP28, BCAT2, BEND7, BMPR1A, BTG4, C2CD4B, C3orf70, C6orf136, CBX4, CCDC34, CCK, CD19, CD2, CEND1, CEP350, CLNK, COL20A1, CUL7, EIF2B3, EXOC5, FAM131B, FOXK1, GAN, GOLGA2, GPR45, HAUS7, HBP1, HELZ, HEPH, HINT2, HMGN2, IMP3, IREB2, IVNS1ABP, KAT2A, KBTBD7, LBR, LRBA, LRRC8E, MAN2B2, MYBBP1A, NGLY1, NPM1, OAS2, PARP10, PATZ1, PI4KA, PLXNB1, SMARCAL1, TAF11, TENT2, TPGS2, TXNL1
Column: 41540_2019_90_MOESM4_ESM.xlsx-CRC_GeneSets-Unnamed_105
Caption: of the data, the clusters of co-expression (subsequently referred to as modules, Supplemental Table **2**)  Supplemental Table 2

Genes (50): APCS, ARHGAP1, ARHGAP29, ARID1B, ARMH1, BCKDHA, BEX2, BMS1, BRD2, C4BPA, C6orf141, CCDC24, CCDC59, CCL17, CD28, CD3D, CERS4, CFAP44, CLSTN2, COL28A1, CYB5R2, EIF3I, FAM177A1, FAM220A, GCNT1, GPR107, H2AC4, HCCS, HCN4, HGS, HNRNPA2B1, INO80, IVD, JMJD4, KCNH8, KCTD2, LIG4, LRPAP1, LRRC14, MTLN, MYO1C, NICN1, NSA2, OAS3, PARP12, PCBD2, POC1A, TBC1D7, TRAPPC8, TXNL4A
Column: 41540_2019_90_MOESM4_ESM.xlsx-CRC_GeneSets-Unnamed_106
Caption: of the data, the clusters of co-expression (subsequently referred to as modules, Supplemental Table **2**)  Supplemental Table 2

Genes (52): APOBEC2, ARHGAP23, ARHGEF4, ARID3B, BCL2L12, BEX5, BLTP2, BOLA3, BTAF1, C2CD4A, C4BPB, C9orf50, CCDC170, CCDC77, CCR8, CD33, CD3E, CES4A, CHD2, CLTCL1, CORT, EIF4E3, FAM221A, FANCM, GDAP1, GRHPR, H2AC25, HDAC8, HHAT, HMGB3, HNRNPDL, HOOK1, INTS14, JTB, KATNBL1, KLHL31, LSM6, LYPLA1, MED28, NCBP3, NIT2, NSD1, OASL, PARP14, PDZD8, PES1, PITPNB, POLR2H, SNRNP48, TBC1D22B, TSHZ1, USP14
Column: 41540_2019_90_MOESM4_ESM.xlsx-CRC_GeneSets-Unnamed_107
Caption: of the data, the clusters of co-expression (subsequently referred to as modules, Supplemental Table **2**)  Supplemental Table 2

Genes (53): APOBEC4, ARHGAP24, ARHGEF15, BCL7C, BICRAL, BORCS5, BTBD18, C2CD4B, C9orf152, CCDC93, CCRL2, CD36, CD3G, CD40LG, CES5A, CHD4, CIMAP1B, CNBD2, CYP24A1, EIF4EBP1, FASTK, FBXO33, GATAD1, GEMIN2, GTF3C4, HAX1, HEPH, HK1, HPDL, HSD17B1, HSDL2, IQGAP1, KCTD3, KIF23, KLF5, KPNA3, LYAR, MAF1, METAP1, MT-CO3, NCOR1, NKIRAS1, NSUN3, PFDN1, PGCKA1, PHF5A, PLSCR1, PMM1, POLR2L, SNRPC, TBCC, TTC39C, VAPA
Column: 41540_2019_90_MOESM4_ESM.xlsx-CRC_GeneSets-Unnamed_108
Caption: of the data, the clusters of co-expression (subsequently referred to as modules, Supplemental Table **2**)  Supplemental Table 2

Genes (53): APOL5, ARHGAP28, ARHGEF17, BDH1, BIN1, BORCS7, C11orf86, C1GALT1C1L, CD24, CD37, CD4, CDH24, CFAP45, CFAP96, CHD9, CNGA4, COX4I2, CYTH2, DNAAF19, ELOA, FBXO34, FBXO41, GCC1, GLRX5, GTF3C5, HDGF, HMGCR, HSD17B8, IARS1, IFT25, IREB2, KDM5B, KLF13, KPNB1, LACC1, LMO7, MAD2L1, MAL2, METTL14, NDEL1, NPRL2, NUDCD2, ODAD2, PARP3, PGGT1B, PI4KA, POLDIP3, POMGNT2, PSMB8, SSR1, TEAD3, TXNL1, VPS4B
Column: 41540_2019_90_MOESM4_ESM.xlsx-CRC_GeneSets-Unnamed_109
Caption: of the data, the clusters of co-expression (subsequently referred to as modules, Supplemental Table **2**)  Supplemental Table 2

Genes (52): AQP7, ARHGAP29, ARHGEF25, ARMCX4, BET1L, BLCAP, BPHL, C11orf21, C12orf57, C2orf15, C5orf15, C9orf50, CCDC138, CD48, CD6, CDCA7, CDH26, CFAP58, CHKB, CNKSR2, DAZAP1, EMC1, FIGNL1, GGCT, GMFB, GYG1, HEATR1, HMGB3, HMGCS1, HPRT1, ICA1L, ICMT, IDNK, IVD, KIF14, KLHL4, KRT10, LAMP1, LNX2, MAEA, MCM4, MFSD2A, NEURL4, NUDT12, PARP9, PHAX, POLR2F, PPP4R2, SYNGR1, TMEM14B, TXNL4A, WDR7
Column: 41540_2019_90_MOESM4_ESM.xlsx-CRC_GeneSets-Unnamed_110
Caption: of the data, the clusters of co-expression (subsequently referred to as modules, Supplemental Table **2**)  Supplemental Table 2

Genes (53): ARHGEF4, ARHGEF40, ARPP21, BICRA, BMP4, BRAP, C2orf92, C6orf132, CCNB1, CD52, CD8A, CDHR1, CDKN2D, CFAP300, CFAP65, CNTD1, COXFA4L3, CRNN, DCAF15, ENO1, FIS1, FKBP3, GMPR2, GNA12, HAUS6, HS3ST5, HSD17B10, IARS2, IFFO2, IFT20, INIP, KATNBL1, KIFAP3, KLHL25, LASP1, LBR, LPCAT2, MAML3, MED30, MFSD8, NUP88, OXNAD1, PARP10, PITPNB, POC5, POLR3H, PRKCD, PSMB9, RMC1, TAF11, TENT2, TMEM14C, USP14
Column: 41540_2019_90_MOESM4_ESM.xlsx-CRC_GeneSets-Unnamed_111
Caption: of the data, the clusters of co-expression (subsequently referred to as modules, Supplemental Table **2**)  Supplemental Table 2

Genes (49): ARFIP2, ARHGEF15, ARID5A, ARSF, BMP7, BRWD1, C6orf136, CCND2, CD53, CD8B, CDK5RAP1, CFAP206, CIRBP, DNAAF11, EPS15, FKBP9, FNTB, GNB2, GNPNAT1, HDHD3, HSCB, HTATSF1, ICE1, IGF1R, INPP5E, IRF2, KIF23, KLHDC9, KNL1, LIG3, LIG4, LYLDT1, MAN2B2, MISO1, ORMDL2, OXSM, PARP12, PCBD2, PIERCE2, PMM1, PPARA, PPIP5K2, PRRT3, PSMB10, SLC33A2, SLC75A1, TBC1D7, VAPA, YES1
Column: 41540_2019_90_MOESM4_ESM.xlsx-CRC_GeneSets-Unnamed_112
Caption: of the data, the clusters of co-expression (subsequently referred to as modules, Supplemental Table **2**)  Supplemental Table 2

Genes (50): ARG1, ARHGEF17, ARID5B, ASB4, BIRC2, BRD7, C11orf21, C12orf60, C19orf33, C6orf141, CCNJ, CD14, CD68, CDK12, CELF3, CHRM4, CILK1, CLCN6, CNTNAP3B, CSMD1, DDA1, DIPK2A, ERI3, FOXK1, GOLGA5, GRB10, HINT2, HPRT1, HSD3B7, HUWE1, INVS, ITGB3BP, KLF13, KLHL42, KNSTRN, LRRC8E, MGST2, OXSR1, PAFAH1B1, PARP14, PDZD8, POLDIP3, PPP2R2D, PPWD1, PSMD6, PSME1, PTGR3, TBC1D22B, TRIM27, VPS4B
Column: 41540_2019_90_MOESM4_ESM.xlsx-CRC_GeneSets-Unnamed_113
Caption: of the data, the clusters of co-expression (subsequently referred to as modules, Supplemental Table **2**)  Supplemental Table 2

Genes (47): ARHGAP17, ARHGEF25, ARL2BP, ASB10, BLVRB, BRSK2, BUB1, CA2, CD19, CD69, CDKN1B, CEND1, CFAP300, CHRNB2, CLHC1, CNTROB, CSMD2, DDX39A, ERLIN2, FRMD5, GON7, H2AC4, HSD17B10, HSD17B7, IDH3G, IGIP, INTS2, IPPK, KDF1, KLHL4, KRTCAP2, LACTB, LRRC14, MDM2, PARL, PCBP1, PFDN1, PLAAT4, PLSCR1, POLR2F, PPP6R2, PRELID1, PXYLP1, TBCC, TRIM39, WDR7, ZCCHC2
Column: 41540_2019_90_MOESM4_ESM.xlsx-CRC_GeneSets-Unnamed_114
Caption: of the data, the clusters of co-expression (subsequently referred to as modules, Supplemental Table **2**)  Supplemental Table 2

Genes (49): ABTB3, ARHGEF40, ARL4C, ARMH4, ASB14, BUB3, C9orf152, CA8, CCT2, CD28, CD72, CDNF, CERS4, CHST8, CLK1, COL4A3, CT83, DDX49, EVI5, G2E3, GPHN, GSTK1, H2AC25, HTATSF1, IDH1, IGBP1, IKBKE, ISCA1, JMJD6, KDM1A, KLHL25, LAMTOR2, LCMT2, LYLDT1, LYN, MED28, MMAA, PAXBP1, PCCB, PFDN5, POLR3H, PRR5, PSMB8, PTCD2, QTRT2, REC8, RMC1, TEAD3, ZNF24
Column: 41540_2019_90_MOESM4_ESM.xlsx-CRC_GeneSets-Unnamed_115
Caption: of the data, the clusters of co-expression (subsequently referred to as modules, Supplemental Table **2**)  Supplemental Table 2

Genes (50): AOPEP, ARID1B, ARID5A, ARL4D, ASB16, BOLA2B, BTRC, BZW1, C11orf86, C12orf60, C14orf180, CA12, CCT4, CD33, CD74, CDX2, CES4A, CKM, COL20A1, DGKZ, EXOSC10, GALC, GATAD1, GSTZ1, GTF2IRD2, HSDL2, HUWE1, IDI1, IKBKG, ILF2, JPT1, KDM4A, KNL1, LEO1, LGALS8, LYPLA1, METAP1, MLF1, MND1, PCSK4, PCSK9, PGGT1B, PPARA, PRR14L, PWWP2A, RAD18, RFX5, TMEM14B, WDR46, YES1
Column: 41540_2019_90_MOESM4_ESM.xlsx-CRC_GeneSets-Unnamed_116
Caption: of the data, the clusters of co-expression (subsequently referred to as modules, Supplemental Table **2**)  Supplemental Table 2

Genes (51): ARID3B, ARID5B, ARL8B, ASCL1, BORCS8, C12orf57, C15orf62, C1D, C1QTNF12, CADPS2, CCT7, CD36, CD82, CEBPA, CES5A, CLBA1, CLK2, COL28A1, CYP17A1, DHPS, EXTL2, GALNTL6, GCC1, GTF2A1, IARS1, IDH3G, IL13RA1, IMMP1L, INPP5K, JUP, KCNJ2, KHDRBS1, KNSTRN, LIN9, LMO7, LRCH1, MAF1, METTL14, MRFAP1, MROH1, PDE12, PDK1, PHAX, PPP2R2D, PSMB9, PTGR3, RAD17, RAD54L2, TMEM14C, WRNIP1, ZNF397
Column: 41540_2019_90_MOESM4_ESM.xlsx-CRC_GeneSets-Unnamed_117
Caption: of the data, the clusters of co-expression (subsequently referred to as modules, Supplemental Table **2**)  Supplemental Table 2

Genes (52): ARL2BP, ARL9, ARMH4, ASCL3, C2CD2, CAMK2D, CD37, CD83, CDC7, CEBPB, CFAP45, CLCN7, CLK4, CLMB, COXFA4L3, CYP26B1, DMAC2, EYA3, GAN, GGCT, GUSB, HAUS4, IDNK, IGBP1, INSIG1, INTS7, IRAK1, KANSL1, KIAA0319L, LACTB, LMX1B, LNX2, LRRC37B, MAB21L4, MAL2, MBNL2, MFSD2A, MRFAP1L1, MROH6, PDHB, PEMT, POC5, PPP6R2, PSMB10, PSMC3IP, QNG1, RAD50, RBM15B, RSAD2, XPO5, ZCCHC2, ZNF407
Column: 41540_2019_90_MOESM4_ESM.xlsx-CRC_GeneSets-Unnamed_118
Caption: of the data, the clusters of co-expression (subsequently referred to as modules, Supplemental Table **2**)  Supplemental Table 2

Genes (54): ARL10, ARL4C, ASGR2, BRD4, C11orf58, C14orf180, C16orf95, C2CD5, C3orf85, CAP1, CD48, CD84, CDC25C, CEL, CFAP58, CLDN6, CORT, DAPL1, DNAJB2, ECPAS, FAAP20, GCNT1, GGTLC2, H2AZ2, HECTD1, IKBKG, INIP, IPO9, ITGAE, IZUMO2, KAT2A, LCMT2, LINS1, LRRC59, MCM4, MFSD8, MRPL1, MRPL13, NHSL3, ODAD2, PEX5L, PIERCE2, PIGX, PPIP5K2, PRR5, PSME1, PWWP2B, RAPGEF6, RBSN, RTP4, TRIM27, YIPF3, ZNF24, ZNF519
Column: 41540_2019_90_MOESM4_ESM.xlsx-CRC_GeneSets-Unnamed_119
Caption: of the data, the clusters of co-expression (subsequently referred to as modules, Supplemental Table **2**)  Supplemental Table 2

Genes (48): ARL4D, ARMC9, ARMCX4, ASIC3, BRF1, C15orf62, C19orf33, C2orf42, CAPN2, CD52, CD86, CDC123, CFAP65, CLEC2L, CMBL, DBH, DNLZ, FAF1, GDAP1, GNA12, HEXIM1, IFTAP, IL13RA1, INPP5E, ISG20L2, JADE3, KCTD11, KCTD2, KRT35, LEO1, LYRM9, MACIR, MED30, MED4, MRPL15, MRPS18C, MT-CO3, PFAS, PIK3R4, PLAAT4, PPWD1, PRR14L, RANBP1, REXO5, SAMD9, SLC75A1, TRIM39, ZFAND3
Column: 41540_2019_90_MOESM4_ESM.xlsx-CRC_GeneSets-Unnamed_120
Caption: of the data, the clusters of co-expression (subsequently referred to as modules, Supplemental Table **2**)  Supplemental Table 2

Genes (47): ARL8B, ARMCX1, ARPP21, ASIC5, BLTP2, BRMS1, CA2, CAPN5, CD53, CD96, CDCA3, CELA1, CFAP206, CLMB, CLSTN3, COL2A1, COX4I2, DNM2, FAM114A2, GEMIN2, GNB2, HERPUD2, HNRNPC, IL40, INVS, IRAK1, IVNS1ABP, KIAA0753, KIF1B, KYAT1, LPCAT1, MCRIP1, MGST2, MRPS28, MSTN, PFN1, PLXNB1, PRELID1, RARS1, RBX1, REC8, RFC4, SAMD9L, SLC33A2, TOP6BL, TSLIG2, ZNF397
Column: 41540_2019_90_MOESM4_ESM.xlsx-CRC_GeneSets-Unnamed_121
Caption: of the data, the clusters of co-expression (subsequently referred to as modules, Supplemental Table **2**)  Supplemental Table 2

Genes (49): ARL9, ARMCX2, ARSF, ASTE1, BRSK1, C16orf95, C2orf69, C9, CA8, CAPN8, CD101, CD68, CDK1, CHRM4, CNIH2, COL27A1, DDX25, DNMT1, FAM174C, GLRX5, GRB10, HIBADH, HOMEZ, IPPK, IRX5, JMJD4, KDM5C, KIDINS220, KIF2C, KLC2, LYPLAL1, MED1, MICU2, MOSMO, MTBP, MTNR1B, PHF23, POC1A, PRXL2B, PSMC3IP, PTCD2, RASA1, RFT1, RFX5, RPS19BP1, SECTM1, WDR46, ZKSCAN4, ZNF407
Column: 41540_2019_90_MOESM4_ESM.xlsx-CRC_GeneSets-Unnamed_122
Caption: of the data, the clusters of co-expression (subsequently referred to as modules, Supplemental Table **2**)  Supplemental Table 2

Genes (47): ARL10, ARNT2, ASB4, ASXL3, BSCL2, C19orf81, C22orf39, C2orf76, CA12, CAPN9, CD163, CD69, CDK2, CEMIP, CHRNB2, COL11A2, CRNN, DNTT, FBXO42, GMFB, GPR15LG, HSP90AA1, HUS1, ISCA1, IZUMO2, JTB, KDM6A, KLF5, KLHL24, KPNA6, LINS1, MAGEB4, MED13, MIPEP, MTDH, NAA15, PITPNA, POLR2H, PWWP2A, PWWP2B, RBM22, RIOX2, RRP7A, SH2D1B, WRNIP1, ZNF318, ZNF519
Column: 41540_2019_90_MOESM4_ESM.xlsx-CRC_GeneSets-Unnamed_123
Caption: of the data, the clusters of co-expression (subsequently referred to as modules, Supplemental Table **2**)  Supplemental Table 2

Genes (44): ARMC9, ARSI, ASB10, ATCAY, BSG, C3orf38, CA5B, CACFD1, CARD16, CD180, CD72, CDK4, CHST8, COL19A1, CSTPP1, DECR2, DOCK6, FCHO2, GMPR2, GSTK1, ICA1, IFT43, IL40, JADE3, KCTD3, KIF4A, KPNB1, KTI12, LAPTM4A, MAP3K21, METAP1D, MMAA, MTERF3, NAF1, POLR1H, POLR2L, RAD17, RANBP1, RBM27, RNF123, RSAD2, RTCB, SHISA5, XPO5
Column: 41540_2019_90_MOESM4_ESM.xlsx-CRC_GeneSets-Unnamed_124
Caption: of the data, the clusters of co-expression (subsequently referred to as modules, Supplemental Table **2**)  Supplemental Table 2

Genes (50): ARMCX1, AS3MT, ASB14, ATF5, BTBD2, C11orf52, C20orf202, C4orf36, CADPS2, CALCR, CD200, CD74, CDK17, CEP68, CKM, CPEB3, CSMD1, CUL9, DEFA4, DOT1L, FAM174C, FNBP1L, GNPNAT1, GTF2IRD2, IMMP2L, INF2, KCNJ2, KDM5B, KLHL15, KRT10, KYAT3, LCN15, LRRC57, METTL13, METTL23, MLF1, MND1, MTFR1, NCAPG, PNPLA3, POMGNT2, RAD50, RBX1, REEP5, RPP14, RTL6, RTP4, SP100, YIPF3, ZSCAN9
Column: 41540_2019_90_MOESM4_ESM.xlsx-CRC_GeneSets-Unnamed_125
Caption: of the data, the clusters of co-expression (subsequently referred to as modules, Supplemental Table **2**)  Supplemental Table 2

Genes (51): ARMCX2, ASB16, ASB5, ATF6B, BUD13, C19orf81, C20orf204, C5orf22, CAMK2D, CAPN3, CASD1, CD209, CD82, CEBPZ, CEP250, CLBA1, CPLX1, CSMD2, CWC25, DGKB, DUS3L, FNDC10, GOLGA5, IMPDH1, IPO4, KDM5C, KIF14, KRABD4, LAMTOR5, LASP1, LY6K, MAN2A2, METTL18, MIEN1, MPHOSPH8, MRFAP1, MROH1, NAPRT, NDUFC1, POLR2A, PPP4R2, RAPGEF6, RGS20, RPS19BP1, RPUSD3, RTL10, SAMD9, SP110, SPINDOC, ZFAND3, ZSCAN16
Column: 41540_2019_90_MOESM4_ESM.xlsx-CRC_GeneSets-Unnamed_126
Caption: of the data, the clusters of co-expression (subsequently referred to as modules, Supplemental Table **2**)  Supplemental Table 2

Genes (47): ARNT2, ASCL1, ASPA, C1QTNF1, C22orf31, CAP1, CAPN6, CASP1, CD244, CD83, CENPA, CERK, CLCN7, CT83, CYP2C8, ECPAS, ECSIT, FNIP1, GON7, GUSB, ING3, ISCA2, KDM6A, KIFAP3, LDLRAP1, LIG3, MAN1B1, MAP2K1, MGST3, MIF4GD, MRFAP1L1, MRNIP, MROH6, NBN, NEIL3, PRKCD, PRPF8, RIMOC1, RIOK2, RNF227, RRP7A, RRP9, SAMD9L, SAMM50, SP140L, ZFTA, ZSCAN26
Column: 41540_2019_90_MOESM4_ESM.xlsx-CRC_GeneSets-Unnamed_127
Caption: of the data, the clusters of co-expression (subsequently referred to as modules, Supplemental Table **2**)  Supplemental Table 2

Genes (51): ARSI, ASCL3, ASPN, ATG9B, C1orf53, C20orf202, C6orf120, CABLES1, CAPN2, CAPRIN2, CASP5, CD247, CD84, CENPH, CERS6, CLDN6, CRLF1, CYP2D6, DKK1, EEF2, FPGT, GPHN, H2AZ2, HDIP1, ITPK1, KIF4A, KLHDC9, KRT32, KRT35, LEPROT, LMBRD1, LRCH1, MAP2K5, MAPKAP1, MIA3, MROH7, MRPL1, MRPL13, NCOA2, NFE2L2, PRPSAP2, PRRT3, RARS1, RNF14, RTCB, RUVBL1, SCO2, SECTM1, SPATS2L, ZKSCAN4, ZSCAN31
Column: 41540_2019_90_MOESM4_ESM.xlsx-CRC_GeneSets-Unnamed_128
Caption: of the data, the clusters of co-expression (subsequently referred to as modules, Supplemental Table **2**)  Supplemental Table 2

Genes (46): AS3MT, ASGR2, ATG13, C20orf204, C2CD2L, CABP2, CAPN5, CARF, CASP7, CD274, CD86, CENPK, CFAP52, CLEC2L, CRYAA, CYP17A1, CYP3A4, DLGAP1, EEF2KMT, FRMD4B, GSTZ1, JKAMP, KLHL15, KLHL42, KYAT1, LAGE3, LRRC57, MAPK6, MBNL2, MED22, MRPL15, MRPL57, MRPS18C, MTRES1, NDUFAF6, NFKB1, PSMB6, PSMD6, RASA1, RPL26L1, RTL6, SCAP, SDF2L1, SH2D1B, STAT1, ZNF318
Column: 41540_2019_90_MOESM4_ESM.xlsx-CRC_GeneSets-Unnamed_129
Caption: of the data, the clusters of co-expression (subsequently referred to as modules, Supplemental Table **2**)  Supplemental Table 2

Genes (47): ASB5, ASIC3, ATG16L2, ATL3, C22orf31, C2CD3, CA1, CABP7, CAPN8, CAST, CATSPER2, CD300A, CD96, CENPO, CFTR, CLSTN3, CRYBB3, CYP26B1, DBT, DLX2, FUCA1, GTF2A1, HERPUD2, INTS1, KBTBD8, KRABD4, KRTCAP2, LAMP2, MAN2A2, MED27, MESD, MRPS28, MRPS31, MSTN, NDUFB9, NFXL1, PIERCE1, POLR1H, PXYLP1, RAI1, RBM22, RSRC1, RTL10, SDHA, SEC22C, SHISA5, TAP1
Column: 41540_2019_90_MOESM4_ESM.xlsx-CRC_GeneSets-Unnamed_130
Caption: of the data, the clusters of co-expression (subsequently referred to as modules, Supplemental Table **2**)  Supplemental Table 2

Genes (45): ASIC5, ASPA, ATMIN, ATOH8, C10orf88, C5AR2, CA4, CABLES1, CACNA1H, CAPN9, CATSPER3, CD101, CD300C, CENPW, CHD6, CNIH2, DAPL1, DCAF8, DMRT1, EHD1, GALE, HAUS4, HIBADH, IQCE, KHNYN, LAMTOR2, LAS1L, MAP2K1, MED4, MEIOB, MFAP1, MTBP, MTIF3, MTNR1B, NIPAL2, NOP14, QTRT2, RANGRF, RBM27, RUFY1, SAMM50, SENP5, SLC25A28, TAP2, ZSCAN9
Column: 41540_2019_90_MOESM4_ESM.xlsx-CRC_GeneSets-Unnamed_131
Caption: of the data, the clusters of co-expression (subsequently referred to as modules, Supplemental Table **2**)  Supplemental Table 2

Genes (49): ASPN, ASTE1, ATP1A2, ATP1A3, C10orf95, CAAP1, CABP2, CACNA1I, CARD16, CATSPERB, CD163, CD300LF, CEP55, CHDH, COL11A2, CTXN1, DBH, DCLRE1C, DNAI2, EIF3G, GAPDH, HECTD1, HUS1, IRAK4, KIAA0586, KRT32, LGALS8, LRP8, MAP2K5, MFAP3, MKS1, MTDH, MTMR6, NAA15, NR1D2, NSD2, RAD18, RAP1GAP2, REEP5, SAR1B, SCO2, SELENOO, SETD2, SLC71A2, SP100, SPMIP4, TAPBP, ZNG1A, ZSCAN16
Column: 41540_2019_90_MOESM4_ESM.xlsx-CRC_GeneSets-Unnamed_132
Caption: of the data, the clusters of co-expression (subsequently referred to as modules, Supplemental Table **2**)  Supplemental Table 2

Genes (45): ASXL3, ATP1B2, ATP2B4, C8G, CAB39L, CABP7, CACNA1S, CBFA2T3, CD180, CEP57L1, CEP85L, CHMP4B, COL19A1, CYP2A13, DDIT3, EIF3K, FERRY3, GAS2L1, HEXIM1, ICA1, ITGB8, KLHDC2, LAGE3, LHX1, LPIN1, LRRC8B, MAPK6, MICU2, MLX, MPZL1, MTERF3, MTMR11, NAF1, NSMAF, NUDT9, RAD54L2, RAPGEF3, RGS20, SDF2L1, SEC24A, SF3A1, SFMBT1, SP110, TAPBPL, ZSCAN26
Column: 41540_2019_90_MOESM4_ESM.xlsx-CRC_GeneSets-Unnamed_133
Caption: of the data, the clusters of co-expression (subsequently referred to as modules, Supplemental Table **2**)  Supplemental Table 2

Genes (44): ATCAY, ATL3, ATP8B2, CABLES2, CACNA1H, CACNA2D2, CASD1, CCDC149, CD200, CEP83, CFAP95, CFD, CHN2, CPAMD8, DDX25, DOP1A, DRC4, EIF4E2, HNRNPC, IMMP2L, KTN1, LAMP2, LIN9, LRRC23, LRRC41, MESD, MIPEP, MMD, MORF4L1, MRPL9, MTFR1, MTRF1, MYG1, NCAPG, NSMCE2, NUP54, RBM15B, RIOK2, SDHA, SFI1, SGPP2, SP140L, TMEM106A, ZSCAN31
Column: 41540_2019_90_MOESM4_ESM.xlsx-CRC_GeneSets-Unnamed_134
Caption: of the data, the clusters of co-expression (subsequently referred to as modules, Supplemental Table **2**)  Supplemental Table 2

Genes (46): ATF5, ATMIN, ATP10A, ATP1B4, CACHD1, CACNA1I, CACNB1, CASP1, CCDC14, CCDC174, CD209, CFAP68, CFP, CHAF1A, CHPT1, CPD, CYP11B2, DDX17, DPH5, ELAVL1, GCLM, HNRNPL, IMPDH1, KCNAB2, L2HGDH, LAS1L, LRRC42, LRRC75A, MFAP1, MPC1, MRM1, MRPL24, MTURN, NAPRT, NDUFC1, NUDCD1, OCIAD1, RBSN, RLIG1, RNASEK, RNF14, SHQ1, SIMC1, SLC4A1, SPATS2L, TNFRSF14
Column: 41540_2019_90_MOESM4_ESM.xlsx-CRC_GeneSets-Unnamed_135
Caption: of the data, the clusters of co-expression (subsequently referred to as modules, Supplemental Table **2**)  Supplemental Table 2

Genes (50): ATF6B, ATP1A2, ATXN1, BKGD, C12orf43, CACNA1D, CACNA1S, CACNG3, CASP5, CCDC17, CCL20, CD244, CHCHD1, CHI3L1, CHRM3, CPEB3, CYP21A2, DDX42, DECR2, DPP9, ELL, GFOD1, HOMEZ, ING3, KCNH2, LIN52, LMX1B, LRRC37B, LRRC47, LSS, LY6K, MFAP3, MPI, MRPL10, MRPL41, MRPL55, MTREX, MYCBP2, NBN, NEIL3, OPLAH, OSTC, REXO5, RNF167, RPL26L1, SELENOO, SLC16A5, SLC25A20, STAT1, TRAFD1
Column: 41540_2019_90_MOESM4_ESM.xlsx-CRC_GeneSets-Unnamed_136
Caption: of the data, the clusters of co-expression (subsequently referred to as modules, Supplemental Table **2**)  Supplemental Table 2

Genes (45): ATP2B2, ATP2B4, AXL, C11orf68, CACNA2D2, CACNG7, CADPS, CASP7, CCL24, CD247, CHI3L2, CHMP2B, CKB, CPLX1, CYSRT1, DDX59, DEFA4, ELOF1, GIPC2, HSP90AA1, KCNJ14, LRRC59, LSM10, LTBP4, MAN1B1, MPHOSPH8, MRGPRX2, MRPL12, MRPL50, MRPS14, MZT1, NCOA2, NETO2, NOPCHAP1, OSGIN2, OTUD4, RFC4, RPA1, RSRC1, SF3A1, SKP1, SLC25A1, SLC25A38, TAP1, TRANK1
Column: 41540_2019_90_MOESM4_ESM.xlsx-CRC_GeneSets-Unnamed_137
Caption: of the data, the clusters of co-expression (subsequently referred to as modules, Supplemental Table **2**)  Supplemental Table 2

Genes (47): ATG9B, ATP2B3, ATP8B2, B3GALNT1, C11orf71, CACNB1, CADM4, CAMK1D, CAST, CCDC66, CCNDBP1, CD274, CHIT1, CHRM1, CKMT2, DAB2IP, DENND4B, DGKB, DPYS, EML3, GK5, IFT43, KCTD7, LUZP1, LYRM9, MAGI2, MAPKAP1, MORF4L1, MRNIP, MRPL27, MRPL46, MRPS2, MSTO1, MTRFR, N4BP2L1, NDUFAF6, NFE2L2, OTUD6B, RFT1, RPAIN, RUFY1, SFI1, SLC25A12, SLC25A17, SMARCC1, TAP2, TRIM5
Column: 41540_2019_90_MOESM4_ESM.xlsx-CRC_GeneSets-Unnamed_138
Caption: of the data, the clusters of co-expression (subsequently referred to as modules, Supplemental Table **2**)  Supplemental Table 2

Genes (44): ATG13, ATP10A, ATP4B, B3GLCT, CACNG3, CALML5, CATSPER3, CCNG2, CD300A, CENATAC, CHRD, CHUK, CLCN2, CRHR1, DAPK2, DHX36, ENO3, GLMN, INCENP, INTS1, LPCAT1, LRR1, LYPLA2, MAFG, MAP2K4, MED22, MROH7, MRPL38, MRPS11, MRRF, N4BP2L2, NDUFB9, NFKB1, PACRGL, RIOX2, RPH3AL, SAR1B, SLC25A46, SLC35A4, SLC4A1, TAPBP, TRIM38, UQCC5, UQCC6
Column: 41540_2019_90_MOESM4_ESM.xlsx-CRC_GeneSets-Unnamed_139
Caption: of the data, the clusters of co-expression (subsequently referred to as modules, Supplemental Table **2**)  Supplemental Table 2

Genes (45): ATG16L2, ATP6V0A4, ATXN1, BACE1, C12orf75, CACNG7, CALR3, CAMK2N1, CATSPERB, CCNI, CD300C, CHST2, CIP2A, CLDN1, CRLF1, DCDC2, DICER1, DKK1, ENPP1, GMEB1, INF2, IQCE, KDELR2, LYPLAL1, MAP3K9, MAPK3, MED27, MPI, MRPL45, MRPL57, MTAP, MTHFD2L, MTR, NFXL1, NIPAL2, OXR1, PAICS, RNF123, RUSF1, SAT2, SEC24A, SLC16A5, SLC35E4, SLF1, TAPBPL
Column: 41540_2019_90_MOESM4_ESM.xlsx-CRC_GeneSets-Unnamed_140
Caption: of the data, the clusters of co-expression (subsequently referred to as modules, Supplemental Table **2**)  Supplemental Table 2

Genes (50): ATOH8, ATP6V0D2, AXL, BACH2, C12orf76, CADM4, CALY, CBFA2T2, CBFA2T3, CCNJL, CD300LF, CHST11, CISD1, CLDN15, CRYAA, DDO, DIP2A, DLGAP1, EFHD1, GNA13, IPO4, IRAK4, KDM7A, LRRC46, MAGEB4, MAP4K5, MAPK7, MCRIP1, MEIOB, MRGPRX2, MRPL58, MRPS31, MTHFS, MTX1, NAA16, NAA35, NIPAL1, NR1D2, PABPC1, PAQR3, PHAF1, RPL15, SC5D, SLC25A1, SMAD5, SMDT1, SPCS1, TMEM106A, TRIM72, YJU2B
Column: 41540_2019_90_MOESM4_ESM.xlsx-CRC_GeneSets-Unnamed_141
Caption: of the data, the clusters of co-expression (subsequently referred to as modules, Supplemental Table **2**)  Supplemental Table 2

Genes (51): ATP1A3, ATP6V1B1, B3GALNT1, BAG2, CALML5, CAPS, CBX4, CCDC142, CCDC149, CD55, CEP85L, CIITA, CKAP2L, CLRN3, CRYBB3, DDX53, DENND11, DIS3L2, DLX2, EGFR, ERCC1, GNAI3, HAPSTR1, IRF2BP2, ISCA2, LZIC, MAGED1, MAP3K21, MAPK1IP1L, MAPRE2, MED1, MELK, MRPL46, MRPS7, MTIF3, MYO1E, NANS, NAXD, NAXE, NOP14, NSMAF, PCGF3, SCD, SIMC1, SLC25A17, SMIM15, SNRPD3, SPICE1, TNFRSF14, UBA7, UQCC4
Column: 41540_2019_90_MOESM4_ESM.xlsx-CRC_GeneSets-Unnamed_142
Caption: of the data, the clusters of co-expression (subsequently referred to as modules, Supplemental Table **2**)  Supplemental Table 2

Genes (48): ATP1B2, ATP6V1G2, B3GLCT, BAG3, C18orf54, C19orf25, CALR3, CARD11, CCDC146, CCDC174, CCDC24, CDA, CFAP92, CFD, CITED2, CLSPN, CNEP1R1, DMRT1, ELOVL2, ETFB, GNG12, ITGB8, ITPK1, MAD2L2, MAGED2, MARCKS, MARK3, MED10, MED13, MRPS11, MRPS23, MTMR6, MTREX, MYO5C, NCBP1, NCSTN, NDFIP2, NSD2, NSMCE2, PABPC3, PDS5A, RPL29, SCO1, SLC35A4, SLC71A2, SNU13, SPRYD4, TRAFD1
Column: 41540_2019_90_MOESM4_ESM.xlsx-CRC_GeneSets-Unnamed_143
Caption: of the data, the clusters of co-expression (subsequently referred to as modules, Supplemental Table **2**)  Supplemental Table 2

Genes (46): ATP11B, BACE1, BASP1, C19orf53, CALY, CARMIL3, CCDC152, CCDC71L, CCL20, CDC42EP5, CFI, CLEC2B, CNOT2, CNTNAP2, CTXN1, DEGS2, DNAH17, EMX2, EVPL, GATD3, GNL2, JKAMP, KIAA1549, MAGOH, MAGT1, MARF1, MBIP, METAP1D, METTL13, MTHFD2L, MTMR11, MTMR4, MYO9A, NDUFA8, NDUFS2, NUDCD1, NUDT9, PABPC4, PGM2, RPP14, SKP1, SLC35E4, SREBF2, SS18L2, TRANK1, UBE2L6
Column: 41540_2019_90_MOESM4_ESM.xlsx-CRC_GeneSets-Unnamed_144
Caption: of the data, the clusters of co-expression (subsequently referred to as modules, Supplemental Table **2**)  Supplemental Table 2

Genes (48): ACTMAP, ATP12A, ATP1B4, BACH2, BBS10, CAPS, CASP4, CCDC170, CCDC183, CCL24, CDH3, CFAP298, CFP, CLEC2D, CNOT9, COBLL1, CUBN, DENND6B, DLG1, DNAI2, EN1, EXOSC5, GPBP1L1, KBTBD2, KBTBD8, KIAA1958, LRRC46, MAST4, MBTPS2, METTL18, METTL23, MTHFS, MTRF1, MYO19, NDUFAF1, NDUFB6, NEK2, NEK3, NUP54, OPLAH, PAIP2, PGRMC2, SLC25A12, SMDT1, SRRD, TADA3, TRIM5, USP18
Column: 41540_2019_90_MOESM4_ESM.xlsx-CRC_GeneSets-Unnamed_145
Caption: of the data, the clusters of co-expression (subsequently referred to as modules, Supplemental Table **2**)  Supplemental Table 2

Genes (47): ATP13A5, BAG2, BCAR1, C21orf91, CARD11, CCDC171, CCDC191, CCNDBP1, CDKL1, CHI3L1, CLEC4A, CNPY2, COL9A3, CYP2A13, DLGAP4, ENTPD4, FAM32A, GPN2, KCNAB2, KHNYN, KIF5B, MAGED1, MAN1A2, MCTS1, MED6, MED9, MGST3, MICOS13, MIEN1, MPC1, MTURN, MYO1E, NAGLU, NEK6, NEK7, NEO1, NHLRC3, OCIAD1, OSGIN2, PCMTD1, PI4K2B, SGSM2, SLC25A46, SNRPD3, ST13, TATDN2, TRIM38
Column: 41540_2019_90_MOESM4_ESM.xlsx-CRC_GeneSets-Unnamed_146
Caption: of the data, the clusters of co-expression (subsequently referred to as modules, Supplemental Table **2**)  Supplemental Table 2

Genes (51): ATP2B2, ATRNL1, BAG3, BCAT1, C21orf58, CA9, CARMIL3, CATSPERG, CCDC186, CCHCR1, CCNG2, CDKN2C, CHI3L2, CLEC4D, COA5, COMMD7, DGCR6L, DMTF1, DOP1A, GARIN5A, GRHL1, KCNH2, KIAA0586, KLHDC10, MAGED2, MANEAL, MECP2, MED11, METTL17, MIA3, MIF4GD, MRPL41, MYB, MYO5C, NARF, NELFB, NENF, NGRN, NUDT15, OSTC, OTUD6B, PDE7A, PIGG, RPS23, SLC11A2, SLC35D3, SNU13, SNX2, STN1, TCAIM, WARS1
Column: 41540_2019_90_MOESM4_ESM.xlsx-CRC_GeneSets-Unnamed_147
Caption: of the data, the clusters of co-expression (subsequently referred to as modules, Supplemental Table **2**)  Supplemental Table 2

Genes (50): ATP2B3, ATXN3L, BASP1, BCHE, CAB39, CABIN1, CASP4, CCDC27, CCL28, CCND1, CCNI, CES3, CHIT1, CLEC4E, COMMD2, CPA6, CYP11B2, DNAJC24, DPH5, EPPIN, FAM86B1, GRK6, KCNJ14, KLHDC2, KLHL7, MAGT1, MAP3K6, MED12, MED31, MGAT2, MRPL50, MYCBP2, MYO9A, NAT9, NFX1, NIPA1, NIT1, NUFIP1, OTUD4, PDP1, PLA2G12A, RPUSD3, SLC25A11, SLF1, SPDL1, SREBF2, TANGO2, TEX264, TRIM72, XAF1
Column: 41540_2019_90_MOESM4_ESM.xlsx-CRC_GeneSets-Unnamed_148
Caption: of the data, the clusters of co-expression (subsequently referred to as modules, Supplemental Table **2**)  Supplemental Table 2

Genes (48): ATP4B, ATXN7L2, BBS10, BCL6, CABP1, CACUL1, CCDC57, CCNJL, CCNL1, CCRL2, CFB, CHRD, CLEC5A, COMMD3, CPNE1, CYP21A2, DHRS3, DNAJC30, DPP9, GSTM3, KCTD7, KLHL35, KTN1, MARCKSL1, MBTPS2, MED14, MIA2, MIEF2, MRPS2, MZT1, NBR1, NDUFAF1, NIPA2, NIPSNAP3A, NSL1, NUP58, OXR1, PEX2, PLK4, RRP9, SMAD5, SMCR8, SRA1, SRRD, TBC1D22A, THOC7, UBA7, XRN1
Column: 41540_2019_90_MOESM4_ESM.xlsx-CRC_GeneSets-Unnamed_149
Caption: of the data, the clusters of co-expression (subsequently referred to as modules, Supplemental Table **2**)  Supplemental Table 2

Genes (48): ATP6V0A4, AURKC, BCAR1, BCL6B, CACTIN, CAD, CATSPERG, CCDC61, CCNL2, CD2AP, CD44, CFC1, CHST2, CLEC7A, COPS7A, CPNE2, CYSRT1, DHX58, DND1, F2, FAM89B, GTF2B, KRIT1, L2HGDH, MCTS1, MECR, METTL2B, MIS12, MLH3, MRRF, N4BP2L1, NEO1, NMB, NMRK1, NTPCR, PABPC1, PACRGL, PAN3, PHF20L1, PLRG1, RUVBL1, SMG6, SMIM15, SREK1IP1, ST13, TCF20, THUMPD3, YY1AP1
Column: 41540_2019_90_MOESM4_ESM.xlsx-CRC_GeneSets-Unnamed_150
Caption: of the data, the clusters of co-expression (subsequently referred to as modules, Supplemental Table **2**)  Supplemental Table 2

Paper: PMC6459838 (part 22 of 35)
